Paper: PMC3763438
Source: Rummagene, which extracts columns of genes from supplementary tables. Genes are given as human symbols even where the study used another organism, and not in the table's order.

Column: cddis2013276a.nxml--Disease
Caption: common form of inherited neurodegenerative disorders. There are currently nine known polyQ diseases (see **Table 1**)  PolyQ diseasesHTTATXN1ATXN2ATXN3CACNA1AATXN7TBP (TATA box-binding protein)ATN1 (atrophin-1)AR (androgen receptor)
Genes (7): AR ATN1 ATXN1 ATXN7 CACNA1A HTT TBP

Column: cddis2013276a.nxml--Gene
Genes (6): ATXN1 ATXN2 ATXN3 ATXN7 CACNA1A HTT
